Gene lists read by software from the paper's tables and supplementary files (Rummagene). Names were converted to human gene symbols, whatever the organism studied; row order is not kept.

Genes (6): C2, C3, C4A, C5, C6, C7
Column: v1.xml-Table_1-Position; v1.xml-Table_2-Position

Paper: PMC4200397
